Source: Rummagene, which extracts columns of genes from supplementary tables. Genes are given as human symbols even where the study used another organism, and not in the table's order.

Genes (39): ADAMTS8, ARMH1, BMX, CD320, CEBPB, CES3, CTAGE9, CXCL2, FAM107B, FBXW4, FLOT1, FMR1NB, GIMAP4, GP6, IL2RB, KIRREL1, LLGL1, MAP3K5, NOXO1, OR1Q1, OR51B5, OSM, PADI4, PIGW, PPEF1, PRRC2B, PTDSS2, RBM39, RHOBTB1, SCRN2, SETD1A, SLC22A17, SLC34A2, SLC38A3, SNX25, SPINK6, UBR5, XPC, ZNF655
Column: biol-2022-0622-sm3.pdf-334-TET1
Caption: Supplementary Table 2

Genes (41): ACTR10, BBX, CHAF1B, CMTM2, COL22A1, DDX6, DTWD1, FBXL2, FBXO2, FN1, IL6, IQCC, KANK1, LYVE1, MB, METTL24, MS4A14, MSH2, MZB1, OR2H1, PRSS3, PSMD9, RABGEF1, RHCG, SCN1A, SFN, SLC28A2, SLC35G2, SLITRK6, SMC4, SMPDL3A, SPINK5, SSR2, TAS2R43, UBR3, UCHL5, UIMC1, XYLT1, ZBTB34, ZNF124, ZNF141
Column: biol-2022-0622-sm3.pdf-335-DDX11L1
Caption: Supplementary Table 2

Genes (39): ALDH9A1, ANKRD29, BCL2L11, BRK1, BRSK2, BTBD1, C6orf15, CCDC150, CD55, CD99L2, CFAP97, CHP1, CNFN, COMMD8, DBF4B, EID1, FGD6, GTPBP2, HAS3, KANSL2, LSMEM1, MTMR10, OGG1, PDLIM2, PIP4P2, PKP3, PMM2, POU2F1, PRKAA1, PRKAR1B, PRSS54, SCT, SETD5, SLC67A1, SRSF9, TRA2B, TTLL3, UPK1A, ZDBF2
Column: biol-2022-0622-sm3.pdf-336-TNIP1
Caption: Supplementary Table 2

Genes (38): C8orf82, CATSPER2, CDHR4, CDK7, CMIP, CYTH3, DMAP1, FAHD2B, FKBP15, GLRX2, GNAI3, HEATR5B, HS6ST1, HYLS1, IDH3G, KATNA1, KLHL30, LBX1, LRRC4C, MIA, MPV17, MTFR1, MYL6, NEU1, NME7, ORAI3, PCSK4, POMT2, RBMXL3, SCN2A, SFI1, SH3D19, SLC25A46, SPACDR, SUSD4, THRAP3, TPCN2, UBXN7
Column: biol-2022-0622-sm3.pdf-337-SLC30A3
Caption: Supplementary Table 2

Genes (40): ANKIB1, ANKRD13C, ATF7, AVPR1A, BCAS2, C1D, CIMIP5, CRTAM, DEF8, DSP, GDAP1L1, GP5, HDX, IGFL2, KHDC4, KRT17, MTREX, MYOG, NDUFS6, NIPSNAP3B, NSUN4, PACSIN1, PAX6, POU4F1, RAVER1, SDF2, SDHAF1, SERINC3, SLC25A41, SLC38A12, TBC1D13, TFIP11, TMEM234, TMEM50B, TRDN, TRPM8, TTL, ZC3H8, ZNF627, ZNF699
Column: biol-2022-0622-sm3.pdf-338-FCF1
Caption: Supplementary Table 2

Genes (35): ARHGDIG, C16orf89, CCDC82, CNOT9, DAP, ELF3, FER1L5, GREP1, IP6K1, LENEP, LRRC55, LRRC69, LRWD1, MYCT1, ORAI1, PCDH20, PCDHA5, PDCD11, PSMA1, PTH2, RAD51AP2, RALBP1, RANBP1, SACS, SATB2, SCRT2, SDCBP2, SPINDOC, SPMIP10, TCIM, TSACC, UBA52, WDFY2, ZNF841, ZNHIT3
Column: biol-2022-0622-sm3.pdf-339-DCAKD
Caption: Supplementary Table 2

Genes (35): APOF, BAP1, CACNA1D, CAVIN3, CFAP46, DENND6A, DMRTA2, ECI2, FN3K, FUT7, GGCX, HSPA13, HSPA6, HTR1E, ITGA2B, MYEOV, MYH6, NAP1L1, NIPAL3, NT5C1B, PDE4DIP, PIGZ, PITX1, RAB20, RAB37, RIF1, RSRC1, SCN3A, SHB, SPMIP4, STAT2, TRMT1, UBE2N, VASH2, ZFP41
Column: biol-2022-0622-sm3.pdf-340-NPPB
Caption: Supplementary Table 2

Genes (40): AHNAK2, AKT3, CARS2, CCDC152, CCDC51, CEP295, CXXC1, DDI1, EMC1, EPPK1, FICD, FNDC8, GART, GLTPD2, GON4L, IFIT1, KLK4, KRT72, MADD, MCUR1, MITD1, NAF1, NEO1, OR7A5, PLEKHO1, POLM, PPFIA4, PPP3R2, RAB40B, RASA2, RBM15, RNASE10, SLC33A1, SMPX, SOFU1, TBC1D15, TCEAL9, UBASH3A, UBXN6, ZNF526
Column: biol-2022-0622-sm3.pdf-341-EGR2
Caption: Supplementary Table 2

Genes (34): APOA1, ARPC1A, BDNF, BOD1, CARM1, CCDC126, CFI, CTSA, CTSV, CYP26B1, HNF4G, KIF4A, KMT2A, NDUFAB1, NLRP6, NOTCH1, NOTO, NUDCD2, OR9A4, PPP4R1, PSD, PTPRN2, RPS24, SACK1A, SEC13, SELE, SEMA6A, SLC41A2, SNRNP40, SPPL2C, SVEP1, ZNF101, ZNF222, ZNF528
Column: biol-2022-0622-sm3.pdf-342-PIR-FIGF
Caption: Supplementary Table 2

Genes (37): ABCC9, ANP32A, BTN2A1, C10orf67, CFAP47, CRPPA, DCAF7, DDX19A, DNAH9, EPC2, ERGIC2, FAM167B, GUCY2F, KIAA0753, KIAA0930, KIAA1958, LRRC4B, MSH3, N4BP3, NEDD4L, NHLH1, NPB, OR9A2, PLXNC1, PRKD1, RGL4, RPN1, RUNX3, S100A5, SKIL, SLC45A2, SMIM14, SPRN, TAS2R38, THOC3, TIGD5, TPK1
Column: biol-2022-0622-sm3.pdf-343-RAD23A
Caption: Supplementary Table 2

Genes (36): AIFM1, ALDH1A3, B3GNT2, CCDC73, CCIN, CDC42EP2, CYP8B1, DYNC1I2, EPX, FBXO31, FGFR3, GFOD1, GGN, HRH1, HTR3E, IL13, MPDZ, NOVA1, OR52E8, PIBF1, PLA2G2A, RBM12B, SACK1E, SERPINE3, SHLD1, SPPL3, TENM3, TIMM29, TPRA1, TXK, UTP14A, VMA12, VPS53, ZNF324B, ZSCAN1, ZSCAN9
Column: biol-2022-0622-sm3.pdf-344-EXOC1
Caption: Supplementary Table 2

Genes (39): ACOT1, CASC3, CYP26A1, DAGLA, DHX57, DIRAS3, DNAJC25, ERMN, ERVFRD-1, GPC1, MLXIP, MRPS5, NFASC, NR0B2, NXN, OR2M2, PAXX, PDSS2, PKHD1, PLAAT4, PPP1R3E, QTRT2, RAB42, RGS7, RIMKLA, RNF185, RSPO2, SAXO6, SFXN3, SLC15A1, SMPDL3B, SYF2, TBC1D10A, TSPAN6, UQCRC2, VPS4B, VTI1B, ZNF253, ZNF532
Column: biol-2022-0622-sm3.pdf-345-RPUSD2
Caption: Supplementary Table 2

Genes (36): APBA3, ARHGAP33, B3GNT8, CAPN11, CCDC134, CEP20, EIF3A, FOXN4, GRB14, GSDMA, GUCY2C, IL6R, KCND3, KIAA1210, KMT2E, LIG3, LIMK1, NCOR1, NDUFA3, PELI3, PFN2, PSG5, RAB35, RB1CC1, RNASE1, SBF1, SENP2, SNX5, TJP1, TRIM34, TROAP, UGP2, VIL1, VPS37C, XCL2, ZDHHC6
Column: biol-2022-0622-sm3.pdf-346-PGBD1
Caption: Supplementary Table 2

Genes (42): ASF1A, C3orf38, CACNB3, CCL27, CFL1, CPTP, DDX46, DNMT1, EXO1, FAM168A, GATD3, GMCL1, HSPB1, IDH3A, IKZF5, KALRN, KEAP1, KLHL26, LGALS9B, MICOS10, MKNK2, NBEAL2, NDUFS8, NKX1-2, NMI, P2RX7, PAM, PLEKHH3, PRB4, RBM46, RXRG, SLC26A9, SYCP1, SYS1, TCTN3, TM4SF5, TPX2, TWF1, WDR31, ZFAND2A, ZG16, ZSWIM6
Column: biol-2022-0622-sm3.pdf-347-MST1P2
Caption: Supplementary Table 2

Genes (37): ACRV1, ANKRD54, ANO3, C2CD4C, CABP1, CNGA1, CNGA4, CTNND2, DRD1, DYNLT4, EFNA2, EIF4A2, FAM156A, IL17C, IQCF5, JPH4, KRTAP5-3, LIG1, LRRC10, MECR, MLNR, NDUFC2, NUDT16, PIEZO2, PLB1, PLK2, POLR2I, RCN1, SEL1L, SLC22A15, SLC37A3, SUSD3, TUBGCP4, VTI1A, XAB2, YARS2, ZSCAN32
Column: biol-2022-0622-sm3.pdf-348-HIPK2
Caption: Supplementary Table 2

Genes (40): AASDH, ABHD8, ATL1, C17orf107, CCDC7, CCDC74A, CDH12, CFAP69, CIAO1, COMP, DENND4A, ELMO3, FAAP100, FAM162B, FAM193A, FFAR4, FOXQ1, GLT8D1, GTF2I, HTR3C, LMAN2L, MCM8, MDC1, MGRN1, OSBPL7, PGM2, PPIE, RDH11, RDX, RIOK3, SAR1A, SBK3, SERP2, SLAIN1, SLC36A2, SQLE, TAS2R39, TFRC, TMEM8B, ZNF471
Column: biol-2022-0622-sm3.pdf-349-TFE3
Caption: Supplementary Table 2

Genes (38): ASIC4, CASTOR2, CEACAM1, CENPI, CTSB, DPEP2, FGF22, FH, KCTD17, LARS2, LY6K, MCU, MDM4, METAP1D, NBAS, NDEL1, NOG, NR1I3, NXF1, OTUD5, PHF3, POLR3K, PSG2, RAPGEFL1, RBP5, RHOG, RPA1, RSPH3, SIK3, SLC25A17, SLC61A1, SLN, SSTR5, TMEM212, TRAPPC9, ZNF33A, ZNF354C, ZNF765
Column: biol-2022-0622-sm3.pdf-350-NANOG
Caption: Supplementary Table 2

Genes (36): ARFRP1, CCDC116, CSNK1G1, CXCL10, CYP2S1, DBX1, EHMT2, ELOA, EPS8L3, FAM222A, FXYD3, GPR156, GPR6, HPS4, IL23A, INO80E, INPP4B, LHB, LRRC3C, MALT1, MED27, NCKAP5L, NHLRC3, NUDT19, PARP9, PCNT, PDCD1LG2, POLR2H, RGS22, SGPP2, SPATA17, TACC1, TPM1, TSPO2, ZNF48, ZNF565
Column: biol-2022-0622-sm3.pdf-351-NGF
Caption: Supplementary Table 2

Genes (43): ADH4, ATG4B, C2orf81, CD36, CES1, DPP3, EMP3, FAM76B, FFAR2, GHRH, GLB1L3, GTF2B, KCNV1, LONRF3, MLF2, MRPS35, NFXL1, NPC1, PIP, PLA2G4E, PTHLH, RFK, RFX1, RNPS1, RPS4X, SCGB3A2, SIAE, SLC45A1, SLC9C1, SMC5, TAF15, TENM4, TMTC3, TRMT10C, TSPAN15, VSTM2A, ZFTRAF1, ZNF254, ZNF582, ZNF677, ZSCAN16, ZXDA, ZXDC
Column: biol-2022-0622-sm3.pdf-352-ASB11
Caption: Supplementary Table 2

Genes (37): ALG2, ALS2, ARL5C, BET1, CHERP, CLCN7, CORIN, DORIP1, DPF1, DRD2, ECD, GBA2, GBP3, GPR171, GPSM3, IFT25, ITGB8, MAGED1, NRN1, PARP10, PLEKHG5, PRB3, PRPF4, PRRG3, PTPN23, RAMP2, REV1, RPP25, SLC25A30, SLC28A3, SLC39A7, SNAPIN, SZRD1, TFG, URI1, XKR6, ZNF653
Column: biol-2022-0622-sm3.pdf-353-OPTN
Caption: Supplementary Table 2

Genes (34): ADAT2, AGO1, ARF3, ATP6V0E1, CCDC83, CFAP97D1, EHBP1L1, EMILIN1, FOXA3, IFT43, IFT56, LRRC10B, NBR1, NME9, NR4A2, OR1F1, OSTN, OTUD3, PATJ, RIC8A, SAFB, SAP18, SBSN, SLC25A42, SUPT7L, TET3, TGDS, TMEM272, TPSG1, UBE2D4, VPS9D1, YME1L1, ZEB1, ZFP57
Column: biol-2022-0622-sm3.pdf-355-PAIP1
Caption: Supplementary Table 2

Genes (36): ANXA9, ARK2N, ASB13, BCHE, BNIP2, BPIFC, BSG, CYP2R1, DGAT2L6, FBN2, FLNA, GNA13, IFI27, IGFBP2, LCORL, LRRC37A3, LYPD3, MDGA2, MTNR1B, NALCN, NT5C3A, ORMDL3, P4HA3, PCARE, POU3F4, SH3BGR, SLIT2, STMN3, TAF1C, TAS1R3, TBL3, TNNC2, TOP1, TRIM3, XG, ZNF764
Column: biol-2022-0622-sm3.pdf-356-RNF19A
Caption: Supplementary Table 2

Genes (39): ACYP1, ADA2, AGAP3, ALKBH8, ATP2B4, BTBD9, CCDC70, CCR9, CLDN19, CMTM4, ERGIC1, GOLGA7, GPR84, GSC2, IRAK4, ITGA5, KPNA6, LRRC45, NDUFV1, NIN, PDE11A, PSME3IP1, PSPC1, RAD21, RAD9A, RGS8, RSL1D1, SGTA, SMIM7, SNAI3, SNTN, SPCS2, SSR1, TACC3, TBC1D16, TMEM138, TMEM233, TSBP1, VN1R1
Column: biol-2022-0622-sm3.pdf-357-SLC35G1
Caption: Supplementary Table 2

Genes (40): ADAMTS1, ANKLE2, BFAR, CEP126, CFAP141, CYP2D6, CYP4A22, DERL3, DMKN, ECHDC2, GMCL2, GPX8, GTF2IRD2, KCTD19, KRTCAP2, LBH, LCN8, ODAD2, OR5B2, OTOP2, PPP6R1, PRIMPOL, PRPF18, PRUNE1, PUS7L, RIC1, RTCA, S100P, SLC35D4, SLC6A16, SMURF1, STMN1, STXBP6, SYNGAP1, TGFBR2, TMEM130, VGLL3, VMA21, ZNF446, ZNF813
Column: biol-2022-0622-sm3.pdf-358-NPHP3-AC
Caption: Supplementary Table 2

Genes (30): ABHD17B, AHDC1, ARSF, ASB18, ATP6V1D, CDH16, CNNM4, COASY, FBXL22, GEMIN6, IFITM10, IFT46, KRT39, LILRB3, LMLN, MITF, MRAS, PARD6A, PCED1B, PLEKHA5, POFUT3, PRR5L, PSG7, PTP4A1, SLC22A14, ST6GAL2, TBL1X, TCHP, ZFX, ZNF354A
Column: biol-2022-0622-sm3.pdf-359-VPS36
Caption: Supplementary Table 2

Genes (36): ADGRG3, ATL3, AURKAIP1, CRP, DLGAP1, ENTREP3, FAM220A, FOXD4L5, FZD6, FZD7, GALNT17, GNAL, HADH, HAL, KCNK15, MCM6, NAGLU, NIPA1, OTUD4, PCSK7, PLEKHB2, RASGRP3, RBBP9, RPUSD1, RUFY4, SCAPER, SCIMP, SMAD2, SMARCC2, SMURF2, SYMPK, TNFSF8, TRMT10A, U2AF2, WSCD2, ZNF593
Column: biol-2022-0622-sm3.pdf-360-THEGL
Caption: Supplementary Table 2

Genes (36): ADRA2C, ANKRD6, ANO1, BCL10, C8orf48, CARNMT1, CHST4, CLSTN2, DGUOK, DNM1L, DRAM1, ENTREP2, FAM3D, FILIP1L, FMNL1, FRMPD2, GLYAT, GRPR, IL1B, ISLR2, LMAN2, LPCAT4, LRRC72, MEIS1, MPZL3, MTHFD2L, OGN, PHTF1, PRPS2, PSMA4, RNF43, THOC7, TSPAN17, ZFC3H1, ZNF436, ZNF445
Column: biol-2022-0622-sm3.pdf-361-NTHL1
Caption: Supplementary Table 2

Genes (31): ACOXL, ASB15, CCDC125, CDK8, CRTC2, CTNNBIP1, DTYMK, EDRF1, FAM110D, GLO1, GPATCH11, GPR151, HGD, IGLON5, KANSL1L, KRT23, LCK, MED22, PLGLB2, RBBP8, RIMBP3, RMDN1, RNF122, SBDS, SGSM2, SPA17, SYT10, TGFB1I1, UBAP1L, USP28, XPNPEP1
Column: biol-2022-0622-sm3.pdf-362-LOC10050
Caption: Supplementary Table 2

Genes (39): ALYREF, ANKRD65, BLTP2, C5orf58, CD1D, CORO1C, DLG4, EBF2, ELFN1, ELMOD2, FNDC1, FOXL2, FRAT2, FRY, FURIN, GPR15, GSDMC, GTF2H1, GTF2H2C, ITGB6, JAM2, KBTBD11, PCDH8, RAB44, S1PR4, SAR1B, SLC24A4, SOWAHD, SPATA25, SPATA33, SPRY3, SUMO4, TGM5, TMBIM4, TNNT2, UBXN4, USP19, VPS13B, ZNF175
Column: biol-2022-0622-sm3.pdf-363-TMEM194
Caption: Supplementary Table 2

Genes (37): ADAM9, ATG10, C10orf62, C3orf18, CDC14C, CDK18, CHMP1A, DAB2IP, DPYS, DRC3, EIF2B4, FOXN2, HSF2, LAYN, LDHAL6B, LDHC, LYN, MAP3K4, MAZ, MMD, MPST, MSMO1, MTHFR, MYL9, NLRC3, SCAMP4, SIAH3, SLC15A4, SLC8A2, SORBS2, SRF, STX19, TBCK, TCAP, ULBP1, ZGPAT, ZNF358
Column: biol-2022-0622-sm3.pdf-364-LINC00622
Caption: Supplementary Table 2

Genes (36): ACKR3, APOA2, ATP1A4, ATP6V1B1, CCDC178, CCDC9B, CD2AP, CFAP45, DCDC2B, DDX55, DUS4L, DYRK3, FANCD2OS, FAR1, HBA1, LCN15, LIX1, LRRC27, LRRC37A, NCBP1, NEURL4, NSDHL, PIH1D2, PTMA, PXK, RHBDL1, RTP4, RUNDC3A, SHISAL2A, SLC35A2, SLC38A7, SVIP, TMEM254, VCAN, WASHC5, ZNF43
Column: biol-2022-0622-sm3.pdf-365-SRBD1
Caption: Supplementary Table 2

Genes (36): AGFG1, ATP1B1, ATXN3, BLCAP, BMPER, BRWD1, CRYAA, DEPDC5, ERCC8, ESR2, FBXW5, GRK1, ICE2, KAT8, MCM9, MUS81, NAPA, NRXN3, PSMC5, PTCD3, RMI1, SIX2, SLC2A2, SMU1, SNX6, SSNA1, STMND1, TIMP3, TMA16, TMEM86B, TMEM89, TRAPPC1, XIRP1, ZNF490, ZNF654, ZSWIM1
Column: biol-2022-0622-sm3.pdf-366-ZNF618
Caption: Supplementary Table 2

Genes (36): ATP5F1C, C9orf153, CCT8, CNOT11, DDX49, EFHC1, EMD, EXO5, FUT3, GPR146, GUCY2D, H2AC13, HYPK, IFRD2, KHDRBS1, LRRTM1, MIMS2, NTF3, OR11L1, OR2M3, OR2M5, PLK3, RBP7, RPS6KB1, RRS1, SERPINC1, SF3B6, SIVA1, SLC41A1, SOCS5, TBX20, TGM7, TTC24, WDR76, WFDC3, YEATS4
Column: biol-2022-0622-sm3.pdf-367-FKBP2
Caption: Supplementary Table 2

Genes (35): AAMP, AASDHPPT, AGBL3, BHLHA15, CD164L2, CES5A, CNOT2, CTDP1, DCUN1D2, FAM234B, FBXW10B, FOXP3, GCDH, GFI1, GRIN3B, LZTS2, MCM4, PCDH17, PRDM11, PRMT9, PROSER3, RSPH9, SLCO1B1, SNX2, SRL, SULT2B1, TCEAL4, TOE1, TTC39B, TTC39C, VBP1, VPS45, ZBTB32, ZNF552, ZNF836
Column: biol-2022-0622-sm3.pdf-368-MIR133A1
Caption: Supplementary Table 2

Genes (39): ARAF, ARMH4, ATP6V0A2, C1orf52, CLCA1, CYC1, DERL1, DMXL2, DNAJC11, FST, GALNT3, HLA-F, HNRNPDL, INSL3, KIFAP3, KLRF1, MRPS26, NMD3, NTRK1, PAOX, PCM1, PDLIM3, PIR, POMP, PROX2, PRSS1, RBM17, RRP8, SAP130, SERTAD4, SMKR1, SPINK8, TAMM41, TIMM9, TMEM123, TRIM6, UBE3C, VWA5B2, WFIKKN1
Column: biol-2022-0622-sm3.pdf-369-DNAJA2
Caption: Supplementary Table 2

Genes (41): ALKAL2, AQP3, ATP6V1C1, ATXN7, BCAM, C11orf71, CCNF, CCR6, CLEC12B, CPEB2, CSNK2A3, FLG, FLT1, FYRD1, GASK1B, GPAT2, GSKIP, H3C3, ICAM5, LAMB1, METTL1, MORN4, MXD1, MYO1B, NOC2L, NPSR1, OR14A16, OR4F21, ORC3, RAD50, RBM8A, RP1, SLC19A1, SNX1, STRN3, SUMF2, TCTN2, USP54, VAMP2, ZNF431, ZNF585B
Column: biol-2022-0622-sm3.pdf-370-LINC00607
Caption: Supplementary Table 2

Genes (40): AKT1, ANKRD61, ANKS1B, ASAH2, BCR, CCDC186, CCDC33, CDX2, CUL7, CYB561, CYP1A1, DDX18, DYNC2H1, EID2B, FAHD1, HPS1, KPNA1, LDHB, LEKR1, LGI2, LMAN1, MBNL2, MC4R, MTCH2, MTMR3, NAV3, NPRL2, PCNP, PKD2L1, POGLUT2, RNF128, RUSC1, SLC25A2, SLC2A14, TAF1, TAF1D, TMEM217, TRIAP1, TSEN54, ZDHHC23
Column: biol-2022-0622-sm3.pdf-371-GPRASP1
Caption: Supplementary Table 2

Genes (37): ACOT8, ADAM11, AIP, C4orf51, C8G, CCAR2, CDH24, CKMT2, CNN1, CRIPTO3, CTSE, CYP2C19, EIF4A3, ELF4, FSCB, GCC2, GRK7, HAGHL, IL12RB1, LMX1B, MIDEAS, MROH6, NABP1, NHLH2, OR2S2, POLR2J, RHEX, RILPL2, SMAD6, SMS, SPNS2, SRP54, SS18L2, TLCD5, USP44, ZC3H14, ZNF2
Column: biol-2022-0622-sm3.pdf-372-RPAP2
Caption: Supplementary Table 2

Genes (40): ARRDC4, BEND3, C5orf63, CBLN4, CDKN3, CLIC6, CRYBG2, DDX31, DHRS2, FABP1, FAR2, FREM3, INTS4, ITGA6, KRTAP5-8, MCF2L, MYCBPAP, NXPH2, PARP14, PLSCR5, PRKACG, PSEN1, PTCHD4, RNF170, RTL1, RTRAF, RTTN, SLC36A3, SLC38A6, SLC39A14, TANC2, TMEM203, TOB2, TRIM9, TTR, UFSP1, VIPR1, ZBED11, ZNF714, ZNF93
Column: biol-2022-0622-sm3.pdf-373-ORM2
Caption: Supplementary Table 2

Genes (41): ABR, ACY1, AKAP1, ALX4, ARHGAP22, BDH1, CABLES2, CCL3, CDK5, CDSN, CILP2, CMTM3, DDX42, ENTPD1, FAM180A, FKBP1B, FOLR2, GPALPP1, HYAL1, IFIT1B, IMPA2, KLF6, L3MBTL2, MUL1, NAGK, NRF1, PNPLA5, PTPN9, RAB33A, RAET1E, RAX2, RING1, RNF41, SEMA4D, SERTM1, SPINK9, SSTR2, STKLD1, TIGD3, ZNF783, ZNF845
Column: biol-2022-0622-sm3.pdf-374-DDX51
Caption: Supplementary Table 2

Genes (38): ANKLE1, APTX, ARHGAP24, ARNT, BOD1L2, CD37, CDC42SE2, CELSR1, COPRS, CROT, CYTH1, DARS2, E2F5, EID3, HES2, KCNAB2, LLGL2, LYNX1, METTL23, MS4A1, MTFMT, NCAPG, NLRC4, NOMO1, OGT, PIP5K1C, PIRT, PRKAR2A, RAB24, RORA, RUFY3, SERPINF2, SIRPD, SYNRG, WDTC1, ZER1, ZFP69, ZUP1
Column: biol-2022-0622-sm3.pdf-375-ATP6V0D2
Caption: Supplementary Table 2

Genes (40): ADAM21, AP3B2, APOL6, ATG5, BACE2, CELA2B, FAM234A, GARIN5B, GPC3, GPR176, GPR4, H1-7, INTS2, IQUB, KANK2, KCNH6, LRRTM4, NTM, OXT, PARD3B, PCMTD2, PCNX3, PRKCH, RBM6, SAMD14, SENP5, SENP7, SHISA8, SLA2, SLC1A4, SLC39A9, SMC1B, SP5, SRPK1, SYNE3, TAGAP, TMEM45B, TRIM24, UCP1, ZNF98
Column: biol-2022-0622-sm3.pdf-376-SCMH1
Caption: Supplementary Table 2

Genes (37): ACP2, ACSM6, ARFGAP1, CAPN7, CD40LG, CD8B, CYP4F2, F11, F2R, FAM53A, FCRL5, GNL3L, GNS, GPR137, GPR143, GPR157, HMG20A, IBA57, MAGOHB, MFSD6L, PARN, PDIA5, PTPRQ, RIMS2, RPRD2, SLC25A5, SLC44A1, SRFBP1, STX7, SYCE3, TCIRG1, TFEC, TRIM21, UBAP1, USP6NL, WRNIP1, ZNF414
Column: biol-2022-0622-sm3.pdf-377-TREML2
Caption: Supplementary Table 2

Genes (37): AMER1, ANK3, ARRDC1, ASL, BFSP2, BMS1, C12orf56, C2CD3, CCNT2, DDX3X, DDX47, DNAJC2, EMSY, EPHA3, FAM53C, FBXO38, HEXIM2, IL7, LHPP, LSM5, MBD1, MON2, NCCRP1, NEMF, NUDT3, PHACTR2, PRKCZ, RCC1L, SLC11A2, SLC35G6, SLC39A6, SQSTM1, TPM3, TRIM44, USP9X, ZBBX, ZGRF1
Column: biol-2022-0622-sm3.pdf-378-GET4
Caption: Supplementary Table 2

Genes (41): ACSL6, ALOX12, CD2, CEACAM4, CFAP119, CLDN3, CNPY1, CYP1A2, DMTF1, DNAAF6, ESM1, FHIP2A, FTSJ3, GYPB, KDM4A, KISS1, LTBP1, MBLAC1, MEGF6, MEX3D, MMP28, PAGE2B, PAGE4, PDZD11, PRDX5, PROB1, PRR5, RAB11FIP5, RHOBTB2, RTN4RL2, SBF2, STAMBP, SYBU, TMEM236, WASHC3, WDR48, WNT4, ZBTB37, ZNF217, ZNF335, ZNF605
Column: biol-2022-0622-sm3.pdf-379-TMEM14E
Caption: Supplementary Table 2

Genes (30): ACTR8, CBX4, CD82, EIF1B, EIF2B5, F2RL2, FIP1L1, GDF15, GIMAP5, GIT2, GNRH2, IRGM, KRT37, LMBRD1, NDFIP2, NPR3, NXPH3, PGGT1B, POM121L2, PRR15, QRSL1, RELA, RUMY4, SDC3, SLC13A4, SLC5A6, SMAD1, SNRPN, SNX3, SPATA18
Column: biol-2022-0622-sm3.pdf-380-ADH1A
Caption: Supplementary Table 2

Genes (41): ABI1, ALDOB, ANP32B, ARL6, CASP12, CCDC87, CLEC9A, CLTCL1, DSPP, EIF5A, ENOPH1, FOXS1, GAST, GNAI1, GRK5, HLA-DOB, HOOK3, ITGAM, MAF, MFAP1, MTOR, NUMB, NXPE3, PHF2, POLR2K, POTEF, RIPK3, SLC25A1, SLC35C1, SNX22, SOHLH1, SOX30, STT3A, TBC1D25, TCP11, THOC1, TMEM102, UBAC2, USP37, ZC3H11D, ZMYM2
Column: biol-2022-0622-sm3.pdf-381-LOC28584
Caption: Supplementary Table 2

Genes (36): ANAPC5, ATXN2L, BSCL2, C19orf18, C19orf38, CA11, CALR3, CDC37L1, CGRRF1, CHPF2, CHRNA5, DDN, FBXL18, IKZF1, LONP2, MAP2K2, MRPS11, MRPS17, NAT10, PACC1, PDLIM5, PPP1R8, PTGES, RASGRP1, RCBTB1, SIPA1L3, SLC35A4, SPACA4, STRIP1, TKT, TRMT61A, UBAP2, UBE3B, USH2A, ZFP37, ZNF708
Column: biol-2022-0622-sm3.pdf-382-FOXR1
Caption: Supplementary Table 2

Genes (37): ACAA1, ATP6V1F, BEND4, C1QTNF1, CAMK1, CCDC43, CCNYL1, CEP70, DPH5, ESR1, KCNAB1, KIN, LCN6, MAP1LC3A, MMP13, MS4A10, MYCN, NSRP1, PAXBP1, PHLDA2, POF1B, PON3, PSCA, RFPL1, S100A2, SCGB1C1, SCUBE1, SEMA3F, SH3BGRL3, SIGLEC14, SMYD5, SNRPD1, SUMO1, TRPA1, TWIST2, UBTD1, USP42
Column: biol-2022-0622-sm3.pdf-383-ACTG1
Caption: Supplementary Table 2

Genes (35): ALG14, APLP1, ATIC, CAGE1, CCP110, CHIC2, CSNK1D, CYSLTR2, DOK2, E2F7, EPHA2, FNTB, GRHL1, IL17B, IPO11, LARP1, LDLRAD3, LRIG3, MPP1, NDC1, NSD3, PTPRJ, RGSL1, RINT1, SLC35B2, SPATA12, SPRYD4, SRGAP2C, TDRD12, TMEFF2, TMEM151A, TOP6BL, TPGS1, USP3, UTP11
Column: biol-2022-0622-sm3.pdf-384-RASSF10
Caption: Supplementary Table 2

Genes (35): CACNB1, CELF2, CRH, DCK, DNAJC28, DNASE1L3, EBF4, FBXO11, FBXO36, FUT2, GCLC, GJB7, GRK4, HLA-C, IL10, KLC4, KLK12, MARF1, MRFAP1, NKX3-2, OSBP, PAK1IP1, RPGRIP1L, SH3YL1, SOWAHC, SPDYE1, SRRM5, TBL2, TPGS2, TRIB3, TRMT10B, TRPV6, WDR35, WNT2B, ZFYVE28
Column: biol-2022-0622-sm3.pdf-385-CBX2
Caption: Supplementary Table 2

Genes (34): ACTG2, AGTR1, AMH, ANKRD20A1, AP3D1, C12orf60, C9, CCDC60, CCM2, CLDN1, CUL4B, DLX4, EXOC7, FBXO27, FKBP10, FNDC10, FRRS1, GJB2, ITGAV, KCNJ4, NUSAP1, OR2A2, OR52B4, PEMT, PFKM, PIGS, POLR3GL, RAD54B, TMPRSS7, USP29, WNT9A, ZNF248, ZNF705G, ZSCAN4
Column: biol-2022-0622-sm3.pdf-386-PATZ1
Caption: Supplementary Table 2

Genes (37): ABCE1, ATP6AP2, BASP1, CATSPER2, CSAG1, CYB5A, CYP3A4, DDX56, DISP1, EFCAB3, GANAB, GAS2, GEMIN4, GNL1, HTR4, HTRA4, ISCU, KDM6B, KLHDC7A, LRRC57, MCTP2, MIEF1, NIPA2, NUGGC, PA2G4, PTP4A3, RAD17, RASEF, SLC25A19, SPTA1, TMEM131, TOR1B, TUBGCP3, TYW1, VSX2, ZNF318, ZNF621
Column: biol-2022-0622-sm3.pdf-387-FRMD5
Caption: Supplementary Table 2

Genes (38): ABHD16A, ASTN2, BLVRA, CDC16, CHMP5, COX15, CYP4Z1, DCAF15, DXO, EIF2B2, FASTKD1, FBXL4, FPR2, GOLGA6L9, KRT13, MVB12B, NALF1, PDK2, PI15, PLP1, PNPLA3, POU4F3, PPFIA1, PRDX4, PSD2, PSG1, PYCR1, RBMXL1, RHOA, SACK1G, STK38L, TIPE3, TM6SF1, TMEM17, TMPRSS13, TMX2, TRPC3, WDSUB1
Column: biol-2022-0622-sm3.pdf-388-MIR548F1
Caption: Supplementary Table 2

Genes (33): AXDND1, BATF2, CCM2L, CD79A, CHAT, CHMP6, DUOXA2, FCMR, GIMAP2, GPAA1, ILDR1, ITLN2, LPAR6, LRRC71, MAGEH1, MC2R, MYBL2, NUP42, OR52A5, OSR1, OTULINL, PAGE2, PBX3, PRPF38B, RAB3IP, RFLNB, SH3BGRL2, SLC10A3, STIMATE, TMEM222, YJEFN3, ZBTB40, ZC3H11A
Column: biol-2022-0622-sm3.pdf-389-ZNF114
Caption: Supplementary Table 2

Genes (37): ADAP1, ARPP19, BBS1, BRD4, C2orf66, CCDC97, CCSAP, CELF1, CFAP144, CLCNKA, DBR1, DNAAF3, GPS2, INPP5F, LSM12, MESD, METTL4, NUDT16L1, OAZ2, PAQR5, PHYHIP, PLA2G4B, PTPRA, PYGL, QSOX2, SERINC2, SGO1, SPINK4, SUN3, SYNE2, TCEANC, TMEM205, TMEM39A, TRHR, TTC9C, ZNF331, ZNF559
Column: biol-2022-0622-sm3.pdf-390-C16orf74
Caption: Supplementary Table 2

Genes (34): ABCB9, CCDC169, CISD1, DEPTOR, DHCR7, DRD4, EXOSC2, FLAD1, FYB2, GUCY1B1, H4C4, HABP4, HOXA3, IZUMO1, MEFV, MKRN2, MYOZ1, NDST2, PCDH1, PHPT1, RPUSD4, SETBP1, SGMS1, SLC39A2, SLPI, SMAP2, SPCS3, UAP1, UBE2F, UGT3A2, WDR18, ZC2HC1A, ZMYND19, ZNF428
Column: biol-2022-0622-sm3.pdf-391-LOC10028
Caption: Supplementary Table 2

Genes (35): AP1S2, BLTP3A, CCDC171, CCL8, CLDN25, DNAJB8, DONSON, DRC9, GPR149, GPR55, GREM2, HES7, HID1, HP1BP3, HYAL4, KIAA0040, KPNB1, LASP1NB, LENG1, LMNTD1, MMP23B, MX2, OR1L8, PICALM, RAE1, SCN3B, TESPA1, TLX3, TMEM177, TRIP4, TSG101, UNC50, VCF1, ZFP42, ZSCAN18
Column: biol-2022-0622-sm3.pdf-392-LAMP1
Caption: Supplementary Table 2

Genes (41): APOBEC3C, ART4, BLMH, C19orf12, CCN4, COA1, CWF19L2, FKBP14, GPR25, IQCE, KRABD4, LBP, MRC1, MTERF3, NLK, NPPC, NUBPL, PCBP3, PLA2G1B, PLA2G2C, PLG, PORCN, PPP1R15B, PSG8, PTCD2, RCOR2, RFXAP, S100A10, SELENOV, SLC7A11, SRSF10, TBL1Y, TNFSF18, TRAK1, TUBA8, UBAC1, XRRA1, ZBTB48, ZFAND1, ZNF451, ZNF511
Column: biol-2022-0622-sm3.pdf-393-BRD7
Caption: Supplementary Table 2

Genes (37): ANKRD20A1, AUP1, BLVRB, C16orf78, CDRT4, CNPPD1, COPA, CTSD, DAB1, GPR3, GTF2A2, H3-3A, IL17RC, KCNH5, KRT40, NADK, NDUFB2, OTP, PEX11B, PI4KB, PIAS4, PSMB9, QDPR, RWDD3, RWDD4, SHPRH, SLC22A2, SLC35D1, SMCHD1, SOWAHB, STAB2, STAP1, TMEM43, UBE2H, WDR45B, ZNF433, ZNF865
Column: biol-2022-0622-sm3.pdf-394-PISD
Caption: Supplementary Table 2

Genes (36): ATAD2B, CCDC7, CHD8, CIMIP2C, CLASP2, CMTR2, CNBD2, EYA4, FABP2, FAM131A, FBLL1, GGA1, GPRC5D, GRIK5, HLA-DQA1, HMGB1, KRT24, KRT35, NAALAD2, NEK4, NRG4, ODF2, OR2D2, PAK4, PNCK, PNMA2, POMC, PRXL2C, RASA4, RGPD2, RGS11, SLAMF6, SLFNL1, SPTLC1, TAX1BP3, ZNF629
Column: biol-2022-0622-sm3.pdf-395-MAPK8IP2
Caption: Supplementary Table 2

Genes (38): ACTL6B, ADAM32, AURKA, CCDC62, CDK10, CSTB, DLL1, DQX1, EVPLL, FLII, FOXL2NB, GNG10, GRTP1, GTPBP10, H3C1, HROB, IGF2R, IPCEF1, KCNK4, LIPI, MAP3K10, MYH3, NEU3, NUP188, PRODH2, PRPF19, PRR16, RAC1, SEC63, SERTAD1, SETD4, SFPQ, SLC27A5, SPACA5, SRPX, TMEM87A, TMOD1, TOMM5
Column: biol-2022-0622-sm3.pdf-396-GALNT9
Caption: Supplementary Table 2

Genes (33): ANKRD20A1, ARG2, ASB6, CCNI2, CDK12, CSTL1, DCAF12L1, DLL3, DNAL1, GDPD3, GGT6, GHRHR, GSTT1, IFNAR1, KPTN, KRT83, LRRC43, MGMT, NDUFA8, OPA3, PAPPA, POLR3H, RALGAPA2, SANBR, SEC61A2, SH3PXD2A, SOX7, STK39, TFPT, TUT7, USE1, VCP, ZDHHC16
Column: biol-2022-0622-sm3.pdf-397-SCP2D1
Caption: Supplementary Table 2

Genes (37): ACAA2, APEH, AURKC, BCKDK, CCNJL, CETN3, CORT, DPT, ECPAS, EMC10, EPHX3, EXTL2, GAS7, GATAD2B, GLT1D1, GPATCH3, H2BC18, KHNYN, KLRB1, KRT71, LRRFIP1, LYL1, MCL1, MPZL1, OR13C5, OR5K1, PFKL, PLAGL1, RANBP3, RBBP4, RNF183, RNF39, SH3GLB1, SS18L1, SSBP4, TEX55, TMPRSS13
Column: biol-2022-0622-sm3.pdf-398-C5orf52
Caption: Supplementary Table 2

Genes (37): ASCC3, BET1L, C22orf39, CCR4, CIDEC, CIMAP2, CLCC1, CNGA3, COMMD1, CPLX4, CSTA, DUOX2, GATA3, GK2, GYPA, IFNA6, IGSF23, IQCF2, JOSD2, LRP6, MAGEB3, NDUFB10, OR2L2, PIK3C2B, PRICKLE4, PRRG4, RNASEH2B, RPAP1, SAMD4B, SLU7, SPHK2, SPRTN, SUV39H2, TERF2, TIMP2, UCMA, ZNF701
Column: biol-2022-0622-sm3.pdf-399-ATAD3C
Caption: Supplementary Table 2

Genes (39): ADGRE3, ASTL, ATP8B1, CACNA1C, CANX, CCDC71L, CD40, CENPO, CR2, CRELD2, DNAJC12, ELP4, FHL5, FRMD1, FUT5, GYS1, HEPHL1, ICAM4, IL2RA, ITGB1BP2, KARS1, KLRC1, LGMN, LYRM2, MYH14, MYO1G, NOD1, OR51B6, OR51E1, PLEKHF1, PRB2, PTPRG, RLN3, SLC30A2, STAR, TMLHE, TRIM31, TSR3, TUBA1A
Column: biol-2022-0622-sm3.pdf-400-FLJ13224
Caption: Supplementary Table 2

Genes (33): AMBP, ANKRD52, CDC42, CGREF1, CPLX1, CRACD, EOLA1, FKBP11, FUT6, GALNS, GALNT8, IFT140, INO80, KIF1C, KLK1, KRT74, MED13L, MUC6, NBPF1, OR3A1, PHIP, POLD2, POLR2J2, RHAG, RIPPLY3, SEC61B, SLC7A6OS, SRPK3, TM9SF1, TOX4, TYSND1, WNT8A, ZCCHC9
Column: biol-2022-0622-sm3.pdf-401-INSL5
Caption: Supplementary Table 2

Genes (35): ANLN, AP4S1, CA9, CEP83, CKMT1A, CLEC4D, CTLA4, DPM1, EBPL, EPB42, FBXW9, FHIP1B, FTO, GLRB, GOLGA8S, HSF1, KCNA3, KHDC3L, METTL6, MICALL1, MSI2, MUC2, MXRA7, NDUFC1, PEX13, PRDM14, PTTG1, SNAP29, ST3GAL3, TRIM61, VNN1, YWHAE, ZCRB1, ZNF337, ZNF777
Column: biol-2022-0622-sm3.pdf-402-FOXB1
Caption: Supplementary Table 2

Genes (41): AGAP9, AKTIP, ANAPC4, ANKRD63, ATP6V0E2, CCDC137, CCDC179, CDC42EP5, CDH18, CHL1, CXCR1, CYB5R5, FLG2, FOXD4L3, GSX1, H3C7, ITGA4, KANSL1, LGSN, LILRB5, LIN37, MANEAL, NOX4, OR2AG2, OR2L3, OR52K1, POU2F2, PPP1R36, PRR32, PYM1, RIMBP2, RNF145, SMCO3, TAGLN3, TLE2, TMEM88, TPH2, USP17L4, VASP, VRK3, ZNF112
Column: biol-2022-0622-sm3.pdf-403-GABRQ
Caption: Supplementary Table 2

Genes (36): ASB10, CAMSAP3, CBLB, CD177, CHCHD5, CIC, CTXN1, DIS3L2, DNMT3L, ELK1, EPS15L1, FKRP, GPATCH1, HS6ST2, IARS1, ITGA3, KAT7, KDM1B, LRRC41, MMRN1, OR2B2, PCDH15, PDGFA, PTPN11, RBFOX2, RFPL2, SAMSN1, SLC22A8, SLC25A40, SNX13, SNX30, SPMAP1, TRAPPC5, VCPKMT, WDR75, ZNF711
Column: biol-2022-0622-sm3.pdf-404-CXADRP3
Caption: Supplementary Table 2

Genes (37): AGK, ANKDD1A, AWAT2, CDC42EP4, CFAP65, CS, CSF3, EIF5B, EPOR, FBXO39, FMO1, GCA, GINS1, GLS2, HNRNPA3, LYRM9, MDM2, MGAT4A, MPO, MYO1C, NAXD, NKX6-3, OR13G1, PDE6D, PDGFC, PSMC6, PTCH2, RABL2A, REM1, RFC4, RORB, SKP2, SPOCD1, TMEM263, USP5, ZNF792, ZWINT
Column: biol-2022-0622-sm3.pdf-405-TCTA
Caption: Supplementary Table 2

Genes (36): ACKR1, AK4, ANKRD53, BMP5, BPGM, BRCA1, CFAP47, CFAP68, CLEC19A, CLPP, CMSS1, DAAM2, DHRS7, EIF5AL1, FAH, FCN2, FZD4, GALNT1, GTF3C1, HERPUD2, IL4I1, IPO9, MAPRE2, NEK10, NNT, PCDHGC3, PEX19, PIAS1, RNASEH2A, S100PBP, SCARA5, TDG, TECRL, TP73, UMODL1, ZNF440
Column: biol-2022-0622-sm3.pdf-406-MED20
Caption: Supplementary Table 2

Genes (30): ABRA, ACTA2, ADAMTS1, AJUBA, AKAP6, APBB1, BLK, CREG1, ERCC6L2, FBXO47, FRMD8, GIGYF2, ICA1, KCNJ14, MANF, MBTPS2, NEDD1, NOA1, OR2A5, PHC2, PSKH1, RBBP8NL, RLN1, SLC38A1, TINAGL1, WBP1L, WDR43, YAE1, ZMYND12, ZNF875
Column: biol-2022-0622-sm3.pdf-407-CACTIN
Caption: Supplementary Table 2

Genes (33): ABCC2, ABCC5, ACTR1A, AGAP4, ALDH16A1, C1QTNF4, CARD18, CLCF1, CMPK1, ERBB4, FBXO32, FHAD1, GALNTL6, GLB1, HGS, HLA-G, ITSN2, NUP214, OAZ1, OR1D2, ORMDL1, PCDHA8, PHKG2, PODXL, RRP1, SEMA5A, SF3B1, SLC66A3, SNAPC1, STEAP4, TASOR2, THAP5, TNP2
Column: biol-2022-0622-sm3.pdf-408-FOXJ2
Caption: Supplementary Table 2

Genes (36): ADAMTS1, AOPEP, ATF3, C16orf46, C1orf87, CD2BP2, CRCP, DCLK2, DGKG, DNAJC30, DPEP3, DUSP28, FNBP1, FOXN3, HBG2, HIKESHI, ILK, ING3, LRG1, LRRC70, LRSAM1, LYPLA1, NUBP2, OCA2, PALM2AKAP2, PHACTR3, PLP2, PTPN21, RFLNA, RNASE3, SAC3D1, SCML2, TEP1, TPTE2, VWA2, ZNF17
Column: biol-2022-0622-sm3.pdf-409-TIGD6
Caption: Supplementary Table 2

Genes (36): A4GNT, ADCY6, ANKRD20A1, ANXA10, BEND2, BRMS1L, C1orf159, C22orf15, CFAP126, CFAP70, CHCHD4, CLEC4F, COPZ2, CPA1, CPAP, CSNK1G2, EZH2, GLIPR1L2, GPR78, GRK3, GRPEL1, HMGA2, ISM2, KDR, NFIC, NKX2-8, NOP58, OPN5, POLR3D, RAB8A, RBP2, ROR2, SPIDR, WNT3A, WNT9B, ZYX
Column: biol-2022-0622-sm3.pdf-410-ZNF35
Caption: Supplementary Table 2

Genes (37): AKR7A2, ARMC7, BSND, BTNL8, CLCN2, CNTRL, DNAH11, ERC1, EXOC3L4, FAM219A, FBF1, FDXR, FOXD1, GTF2IRD1, IFI44L, IFNL1, KDELR3, MIP, MTRES1, NQO2, NUAK2, PAK5, PAN2, PKN1, PLSCR2, PNPLA4, PPP6R3, SCNN1B, SIRT2, SLFN12, TANC1, ULK2, UNC13B, UTP18, VMP1, YTHDF1, ZNF814
Column: biol-2022-0622-sm3.pdf-411-XPNPEP2
Caption: Supplementary Table 2

Genes (34): C16orf54, C1GALT1, CEBPA, CEP15, CEP41, CHP2, CHRNE, CPXM1, DST, EMC2, ESRRG, FABP3, FITM1, GLOD4, GNAT3, HECTD3, HLX, HTR7, KNG1, MOGAT2, MORC4, MSRB3, NECAB3, OR2G3, OR52I1, PLAU, PNMT, PRPF38A, SBNO2, SLC35H1, TRIM60, WDR1, ZNF649, ZNF716
Column: biol-2022-0622-sm3.pdf-412-TMEM64
Caption: Supplementary Table 2

Genes (28): ADRA1D, ARRDC5, CD19, CLIP3, COP1, DCAF17, DCTN1, DNAH3, FHIP2B, GOLGA6C, GTF2IRD2, HSD17B2, ILF2, INTS6, LAG3, MTMR7, OSR2, PLEKHJ1, PRR4, RNF169, RNF26, SMIM9, SRPRB, TMPPE, TTC22, TTN, TUSC3, XKRX
Column: biol-2022-0622-sm3.pdf-413-PITPNA-AS
Caption: Supplementary Table 2

Genes (32): ANKK1, CCDC18, CHKA, DIP2C, EMC9, F3, FOXA1, GADL1, GTF3C2, GUF1, ICMT, LRCOL1, MICU1, MUC12, NELL1, NKX6-1, OR51B2, PAM16, PRSS38, RD3, RFC3, SLC38A8, SLC9A5, SLTM, SNX14, SOX11, TACR3, TACSTD2, TCEAL7, TRAM1L1, ZFP90, ZSCAN22
Column: biol-2022-0622-sm3.pdf-414-TCHH
Caption: Supplementary Table 2

Genes (38): ABCB6, ABHD2, ATF6, C6orf141, CTXN2, DCP1B, ESPL1, GGNBP2, GPR179, GRAMD1B, GRIN1, ITIH1, KCNE2, KLK5, KRT32, LTF, MAPK14, MDFI, MFAP3L, MSLN, MYO7A, OPRD1, OTOGL, PCSK9, PPP2R1A, PRR23C, PRSS56, SDCCAG8, SFSWAP, SNX8, SPIRE1, SVOP, TAS2R7, TEX19, THTPA, TNF, UBE2U, ZFHX2
Column: biol-2022-0622-sm3.pdf-415-MIR2052
Caption: Supplementary Table 2

Genes (36): ADRA1B, ASZ1, ATP5PF, BLOC1S2, BROX, C10orf53, DHX8, DLG5, DNAJC7, DRGX, FAM9A, FCRLA, FGF5, FRAS1, GAPDHS, GDNF, H3C8, HDHD5, HDLBP, ISL2, ITSN1, LEFTY1, LILRA1, LPAR2, MADCAM1, NTN1, OGDH, POU6F2, RABL6, SHISA3, SLC38A5, SPOP, TRIM8, ZBTB5, ZNF529, ZNF839
Column: biol-2022-0622-sm3.pdf-416-F2
Caption: Supplementary Table 2

Paper: PMC10290283 (part 5 of 7)
